Paper: PMC11785624
Gene lists read by software from the paper's tables and supplementary files (Rummagene). Names were converted to human gene symbols, whatever the organism studied; row order is not kept.

Column: 11_2025_1996_MOESM1_ESM.pdf-0-Gene
Genes (6): DHRS7B, SLC27A1, L2HGDH, SMYD1, ALB, RAB2A

Column: 11_2025_1996_MOESM1_ESM.pdf-2-Unnamed_0
Genes (27): CMA1, MCU, ATP1A1, SHMT2, HLA-B, FGG, HLA-DRB1, CPA3, COL6A2, HFE, TAP1, COL1A2, HLA-C, ANXA1, COL4A1, GGT5, LDHB, MPC2, MYH9, ACAA1, B2M, TPP1, C3, HLA-A, HLA-DRA, ACTN4, APOA1

Column: 11_2025_1996_MOESM1_ESM.pdf-2-Unnamed_2
Genes (37): BSG, MYOZ2, PPP2R1A, TUBB, HSPA1A, PARVB, PLIN4, PDLIM3, HSPA2, TUBA4A, DDX1, VAPB, MYOT, PRKAG1, BIN1, PRDX4, SAR1B, HSPA8, DES, ART3, PRKACA, COPS7A, KPNB1, KLHL41, UNC45B, HNRNPK, KPNA4, TUBB4B, EIF3F, CAPNS1, PLEC, LRRC47, FHOD1, BZW2, HSP90AA1, EIF4A1, CCT2

Column: 11_2025_1996_MOESM1_ESM.pdf-2-Unnamed_4
Genes (7): FKBP3, OXSM, ECHDC2, LDB3, CARS2, MRPS35, TMOD4

Column: 11_2025_1996_MOESM1_ESM.pdf-3-Unnamed_1
Genes (41): STBD1, ACTN4, DNM1L, CA2, COBL, COX7A2L, NDUFB6, STXBP3, SMTNL1, IPO5, GET3, VAPB, NDUFB3, LDB3, HFE, HLA-DRA, KLHL41, USO1, CDS2, SYNM, TIMM44, HACD1, CAND2, EIF3F, COL1A1, PLIN3, KPNA4, KPNA3, C3, HLA-A, MYO1C, NDUFB5, SCO2, FBP2, IMPA2, TPP1, MPC2, H6PD, TOMM70, BIN1, HSPB6

Column: 11_2025_1996_MOESM1_ESM.pdf-4-Unnamed_1
Genes (40): GYPA, EZR, CPA3, TUBB, CAPNS1, PRKAR2A, TNNC2, HSPA8, COL6A2, VIM, EEF2, HMGB1, HSP90AA1, GYS1, RPLP2, ANXA1, MYL6B, MT-ND2, APOA1, COL6A1, PFKM, PRKCSH, A1BG, LMNA, HSPA1A, RALA, ATP1A1, FGB, COL1A2, LDHB, COL3A1, HLA-DRB1, ACAA1, BCKDHA, FGG, DCN, MYH3, COL4A1, GNAI2, RPLP1

Column: 11_2025_1996_MOESM1_ESM.pdf-5-Unnamed_1
Genes (41): CAP2, GGT5, TNNI2, RAB7A, TUBA4A, B2M, BSG, RAB2A, TUBB4B, CDH13, VCL, HNRNPK, YBX3, METAP2, MYL12A, COX7C, CCT2, NUCLEOLIN, IDH3G, HLA-C, PPOX, CSE1L, CMA1, H1-2, UBE2N, MRPS9, PRKAG1, ACTC1, DES, AGL, PGM1, SHMT2, MYH9, EIF4A1, MRPS35, PPP2R1A, HSPA2, RRAS2, TSFM, FKBP1A, MSN

Column: 11_2025_1996_MOESM1_ESM.pdf-6-Unnamed_1
Genes (42): RHD, DHRS7B, CACNG1, FECH, PCMT1, CACNA1S, PRDX4, MAVS, CAMK2B, MRPL49, UGP2, HRC, AMPD1, SLC27A1, PCBP1, CAMK2D, COMT, MAP2K1, KLHL40, ECHDC2, ME2, PDLIM3, SNTB2, EMC2, KPNB1, FKBP3, ACTN3, CORO6, LMNB2, COX6A2, CACNB1, HLA-B, ART3, SNTA1, BGN, MLEC, STIM1, S100A1, PERM1, PLEC, TAP1, MYBPC2

Column: 11_2025_1996_MOESM1_ESM.pdf-7-Unnamed_1
Genes (41): HINT2, SYNPO2L, PARVB, MYOZ2, FAM162A, JPH2, BCL2L13, OXSM, PLIN4, UNC45B, CISD2, LRRC47, NT5C1A, MCU, DDX1, PREB, DNAJA3, MYOZ1, PRXL2A, RAB18, MAIP1, CARS2, GPT2, MRPL37, SMYD1, COPS4, ADHFE1, SFXN3, PDLIM5, MYOZ3, RTN4IP1, PTGR3, TMX1, NUBPL, CCDC127, MYLK2, D2HGDH, PDCD6IP, JPH1, MRPL41, ADSS1

Column: 11_2025_1996_MOESM1_ESM.pdf-8-Unnamed_1
Genes (20): TMOD4, COPS7A, EHD2, MYOT, SAR1B, RAB21, SQOR, VAPA, MPC1, PDP1, NDRG2, COPS3, CHCHD2, SYNPO2, FHOD1, LMCD1, GSTK1, CAMK2A, APOBEC2, BZW2
